Paper: PMC10600456
Gene lists read by software from the paper's tables and supplementary files (Rummagene). Names were converted to human gene symbols, whatever the organism studied; row order is not kept.

Column: fphar-14-1238841.nxml--Targets; fphar-14-1238841.nxml--Target_name
Caption: that the values of the docking energy of AE and candidate proteins were <0 (**Table 5**)  Basic information on the molecular docking of aloe-emodin and target proteinsAKT1TP53ALBESR1TNFSTAT3CASP3EGFRSRC
Genes (9): TNF, EGFR, ESR1, CASP3, STAT3, SRC, AKT1, ALB, TP53
